Paper: PMC9399734
Gene lists read by software from the paper's tables and supplementary files (Rummagene). Names were converted to human gene symbols, whatever the organism studied; row order is not kept.

Column: Table4.XLSX-Table_S4_Top10_cell_markers-gene
Caption: Click here for additional data file
Genes (68): PEG10, GJA1, TAC1, ISLR, BGN, PPP1R15A, APOD, TMT1B, HILPDA, SNAP25, TM4SF1, SERPINA3, PTX3, CEBPD, STMN2, PTN, COL4A1, FOS, MGP, VEGFA, PLVAP, FABP5, DKK1, PGK1, GPR37L1, FXYD1, ENG, MT1X, NNMT, HSPA1B, TCIM, VWF, FABP7, TMEM158, CALB1, FN1, CD63, NRGN, SCG2, SLN, GRIA1, KCNJ16, COL3A1, LAMC3, CCN1, SLC6A1, SOD2, TRH, VGF, DCN, THY1, COL1A2, NNAT, NRN1, HBB, CHI3L2, ADM, COL18A1, SREBF1, TSPAN7, PRELP, HBA2, IGFBP5, COL4A2, COL1A1, ALDOC, SLC17A7, TMOD1

Column: Table1.XLSX-Sheet1-Table_S1_m7G-related_genes
Caption: Click here for additional data file
Genes (33): METTL1, EIF4G3, EIF4E2, NUDT4B, NUDT16L1, CYFIP1, EIF4E3, NUDT5, NUDT1, EIF3D, LSM1, NUDT3, EIF4E1B, NUDT4, DCP2, LARP1, NCBP2, AGO2, GEMIN5, NUDT10, CYFIP2, EIF4A1, EIF4E, NUDT11, NCBP1, SNUPN, NUDT16, NUDT7, NCBP3, WDR4, DCPS, IFIT5, NSUN2

Column: Table3.XLSX-LGG_net_corResult-SF
Caption: Click here for additional data file
Genes (12): EIF4A1, NUDT10, NUDT1, GEMIN5, CYFIP2, EIF4E3, NUDT16L1, EIF4E1B, EIF3D, NSUN2, EIF4G3, CYFIP1
